Paper: PMC12636009
Source: Rummagene, which extracts columns of genes from supplementary tables. Genes are given as human symbols even where the study used another organism, and not in the table's order.

Column: cn5c00654.nxml-1-Unnamed_0
Genes (52): ATP11B, C1RL, FGB, CD276, MST1, MPO, C2, C4BPA, ITIH4, LPO, F13B, CD59, HP, F12, PRTN3, MUC5B, APOM, APOF, ACAN, LUM, AZU1, FBLN1, C4BPB, ECM1, JCHAIN, CFH, ITIH3, PLTP, AHSG, SERPING1, HGFAC, C3, ELANE, AZGP1, CTSL, APOH, LGALS3BP, APOD, ITIH2, CNDP1, LAMP1, RNASE2, ORM2, GRN, VWF, MEGF8, TF, ITPR3, FGG, F2, GLB1, FN1

Column: cn5c00654.nxml-2-Unnamed_0
Genes (28): FN1, SERPING1, SERPINC1, VTN, RNASE2, PIK3IP1, AHSG, CD14, C4BPA, GNS, C1RL, PLTP, SERPINA3, ORM2, APOD, CLU, LUM, AZU1, UMOD, TF, JCHAIN, CP, PIGR, PSAP, C1QA, C2, PON1, ITIH3
